Paper: PMC10944602
Source: Rummagene, which extracts columns of genes from supplementary tables. Genes are given as human symbols even where the study used another organism, and not in the table's order.

Column: 12967_2024_5068_MOESM2_ESM.xlsx-Site_quant_Normalized-Unnamed_4
Genes (2178): AAK1, AAMP, AARS1, ABAT, ABCE1, ABCF1, ABHD12, ABLIM1, ABTB2, ACAA2, ACAD9, ACADM, ACADVL, ACAT2, ACD, ACE, ACO1, ACO2, ACOT7, ACOT9, ACP2, ACP6, ACSF2, ACSL3, ACTB, ACTG1, ACTL6A, ACTN1, ACTN4, ACTR10, ACTR2, ADAM10, ADAM15, ADAM17, ADAM19, ADAM8, ADAM9, ADAMTS9, ADAMTSL4, ADAR, ADD1, ADGRB1, ADGRE5, ADGRG2, ADGRG6, ADGRL2, ADH5, ADK, ADNP, ADNP2, ADO, ADPGK, ADRM1, ADSL, ADSS2, AFDN, AFF4, AFG2A, AGAP1, AGFG1, AGMAT, AGO2, AGO4, AGPAT5, AGPS, AGR2, AGRN, AHCYL1, AHDC1, AHNAK, AHNAK2, AIMP1, AIMP2, AIP, AJUBA, AK2, AKAP11, AKAP13, AKAP17A, AKAP8, AKR1A1, AKR1B1, AKT2, ALCAM, ALDH1A3, ALDH1B1, ALDH3A2, ALDH7A1, ALDOA, ALG3, ALG9, ALPG, AMFR, AMPD2, ANAPC1, ANAPC10, ANKLE2, ANKRD28, ANLN, ANO6, ANO8, ANOS1, ANP32B, ANPEP, ANXA1, ANXA11, ANXA2, ANXA7, AP1B1, AP1G1, AP2A1, AP2A2, AP2M1, AP3D1, AP3M1, APLP2, APOBEC3B, APOM, APOO, APP, APPL1, ARAF, ARCN1, AREG, ARF5, ARF6, ARFGEF2, ARFRP1, ARHGEF12, ARHGEF2, ARHGEF7, ARID4B, ARL6IP1, ARL8B, ARMC8, ARMCX1, ARPC1A, ARPC1B, ASAP2, ASCC3, ASF1B, ASPH, ASPSCR1, ATAD1, ATAD2, ATAD3B, ATAD5, ATG12, ATG16L1, ATG4B, ATG7, ATG9A, ATIC, ATOX1, ATP11B, ATP13A1, ATP13A3, ATP1A1, ATP1B1, ATP1B3, ATP2A2, ATP2B4, ATP5F1C, ATP5PD, ATP6V0A1, ATP6V1A, ATP9A, ATP9B, ATRN, ATXN10, ATXN3L, ATXN7L3, AURKB, AXL, B3GALT6, B3GLCT, B3GNT3, B3GNT5, B4GALT2, B4GALT5, B4GALT7, B4GAT1, BAG2, BAG6, BAIAP2, BANF1, BAZ1A, BAZ1B, BCAM, BCAT2, BCL10, BCR, BDH1, BEND4, BIRC2, BIRC5, BIRC6, BLOC1S4, BLTP3B, BMP1, BMPR2, BOD1L1, BOLA2, BOP1, BPTF, BRAT1, BRCA1, BRD8, BRK1, BST1, BTD, BTN2A2, BTN3A2, BUB1B, BUB3, BUD31, C12orf57, C17orf75, C1GALT1, C1GALT1C1, C1R, C6orf89, C8B, C8orf82, C9orf72, CAB39, CABLES2, CACHD1, CACNA2D1, CAD, CADM1, CALCOCO2, CALR, CAMSAP1, CAMSAP2, CAND1, CANX, CAP1, CAPN1, CAPN15, CAPN2, CAPZA1, CAPZA2, CAPZB, CARS1, CASK, CAST, CAT, CAV1, CAV2, CBL, CBLL1, CBR1, CBX3, CCDC22, CCDC47, CCN1, CCN2, CCN3, CCN5, CCPG1, CCT2, CCT3, CCT4, CCT5, CCT7, CD14, CD274, CD276, CD320, CD40, CD44, CD46, CD55, CD58, CD59, CD68, CD70, CD81, CD82, CDA, CDC23, CDC42BPB, CDC50A, CDC5L, CDCA2, CDCA7L, CDCP1, CDH1, CDK9, CDKAL1, CDKN1B, CDKN2A, CDKN3, CDS1, CEBPB, CELF1, CELSR1, CELSR2, CENPB, CENPF, CENPV, CEP55, CERS1, CERT1, CFB, CFL1, CFL2, CHAF1A, CHAMP1, CHCHD2, CHCHD4, CHCHD5, CHCHD7, CHD4, CHEK2, CHERP, CHLSN, CHORDC1, CHST11, CHST14, CHST3, CHST7, CIAO1, CIAPIN1, CIP2A, CISD3, CIT, CKAP2, CKAP2L, CKAP5, CLCC1, CLCN3, CLIC1, CLIC3, CLIC4, CLIP1, CLOCK, CLPX, CLSTN1, CLSTN3, CLTC, CMC1, CMC2, CMC4, CNBP, CNN2, CNN3, CNNM1, CNNM4, CNOT1, CNOT12, CNOT7, CNP, CNPY2, CNPY3, CNTN1, CNTNAP1, CNTNAP3, COA4, COA6, COA7, COL11A1, COL12A1, COL18A1, COL1A1, COL2A1, COL3A1, COL4A1, COL4A2, COL5A1, COL5A2, COL6A1, COL6A2, COL7A1, COPA, COPB1, COPB2, COPE, COPG1, COPS6, COQ7, CORO1C, COX11, COX17, COX19, COX20, COX6B1, CPD, CPNE2, CPNE8, CPSF2, CPSF3, CPSF4, CPSF6, CPT1A, CPT2, CPVL, CPZ, CRELD1, CRELD2, CRIM1, CRIP1, CRISPLD2, CRKL, CRTAP, CS, CSDE1, CSE1L, CSGALNACT2, CSK, CSNK1A1, CSNK2B, CSPG4, CSRP1, CSRP2, CST3, CST6, CSTB, CSTF1, CTBP2, CTBS, CTCF, CTDP1, CTH, CTNNB1, CTNND1, CTPS1, CTPS2, CTR9, CTSA, CTSB, CTSC, CTSD, CTSF, CTSH, CTSL, CTSV, CTSZ, CTTN, CUL3, CWC27, CXADR, CXXC1, CYB5R1, CYC1, CYFIP1, CYP51A1, CZIB, DAG1, DAGLB, DAP3, DAPP1, DARS1, DARS2, DCBLD1, DCBLD2, DCK, DCPH1, DCTN1, DCTN4, DCXR, DDB1, DDI1, DDR1, DDX1, DDX17, DDX21, DDX24, DDX27, DDX39A, DDX3X, DDX46, DDX5, DECR2, DEFB112, DEK, DENND4C, DENR, DFFA, DGCR8, DGKA, DHCR24, DHPS, DHRS11, DHRS7B, DHX15, DHX16, DHX29, DHX38, DHX57, DHX9, DIAPH3, DIP2B, DIPK1A, DIPK2A, DIS3L2, DISP2, DLAT, DLD, DLGAP4, DLGAP5, DLK2, DLL3, DLL4, DMAC2L, DNAAF5, DNAI7, DNAJA1, DNAJA3, DNAJB1, DNAJB11, DNAJC13, DNAJC16, DNAJC3, DNAJC7, DNASE1L1, DNASE2, DNER, DNM2, DNMT1, DNTTIP1, DOCK7, DOLK, DPF1, DPF2, DPM3, DPP4, DPP7, DPY19L1, DPYSL2, DPYSL3, DRG1, DSC2, DSCC1, DSG2, DSG3, DSP, DSTN, DTNB, DTYMK, DUT, DYNC1H1, DZIP3, E4F1, EAPP, ECE1, ECHS1, ECI2, ECM1, EDEM3, EDIL3, EEA1, EEF1A1, EEF1A2, EEF2, EFEMP1, EFNB2, EFTUD2, EGFL7, EGFR, EGLN1, EHBP1, EIF2A, EIF2S1, EIF2S2, EIF2S3, EIF3A, EIF3B, EIF3C, EIF3D, EIF3K, EIF3M, EIF4E, EIF4G1, EIF6, ELAC2, ELAPOR2, ELOC, ELOF1, ELOVL1, ELOVL5, ELP1, EMB, EMC1, EML4, EMP3, ENDOD1, ENG, ENGASE, ENO1, ENO2, ENPP1, ENTPD2, ENTPD6, EOGT, EPB41L2, EPCAM, EPDR1, EPHA1, EPHA2, EPHA4, EPHA7, EPHB2, EPHB3, EPHB4, EPHX1, EPM2AIP1, EPPK1, EPRS1, EPS8L2, ERAP1, ERAP2, ERBB2, ERBB3, ERC1, ERCC2, ERGIC3, ERH, ERLEC1, ERLIN1, ERLIN2, ERMP1, ERO1A, ERP44, ERRFI1, ERVMER34-1, ESAM, ESD, ESYT1, ESYT2, ETF1, ETFA, ETFB, ETFDH, ETHE1, EVPL, EWSR1, EXO1, EXOC1, EXOG, EXOSC1, EXOSC7, EXPH5, EXT1, EXTL3, F11R, F3, F9, FABP5, FAF2, FAM120A, FAM20B, FAM3A, FAM3C, FAM76A, FAM76B, FAM91A1, FANCD2, FARSB, FASN, FASTKD2, FASTKD4, FBL, FBLIM1, FBLN1, FBN1, FBN2, FBXL15, FBXW11, FDFT1, FDX1, FECH, FGFR1, FGG, FHL1, FHL2, FHL3, FKBP10, FKBP11, FKBP14, FKBP1A, FKBP2, FKBP4, FKBP5, FKBP8, FKBP9, FKRP, FLAD1, FLII, FLNA, FLNB, FLNC, FLYWCH2, FN1, FNDC3A, FNDC3B, FNIP1, FOLR1, FOXA2, FOXA3, FOXK1, FRAS1, FRMD8, FRRS1, FSCN1, FSTL1, FSTL3, FTH1, FTO, FTSJ3, FUBP1, FUBP3, FUCA2, FURIN, FUS, FUT8, FXR1, FXR2, FZD2, FZD6, FZD7, GAA, GALK1, GALNT1, GALNT10, GALNT11, GALNT14, GALNT16, GALNT18, GALNT2, GALNT3, GALNT4, GALNT5, GALNT6, GALNT7, GAMT, GANAB, GAPDH, GAPVD1, GAR1, GARS1, GART, GAS6, GATA3, GBF1, GCLM, GCN1, GCSH, GDE1, GDPD3, GEMIN4, GEMIN5, GFER, GFM1, GFPT1, GGCX, GGT7, GIT2, GJA1, GJB2, GLA, GLB1, GLG1, GLIPR1, GLO1, GLOD4, GLRX, GLS, GLUD1, GLYR1, GM2A, GMEB2, GNA11, GNAI2, GNAQ, GNAS, GNB1, GNB2, GNL3L, GNPDA1, GNPNAT1, GNPTAB, GNS, GOLGA2, GOLGB1, GOLM1, GOLM2, GOLPH3, GOT2, GPAA1, GPC1, GPC4, GPD2, GPR108, GPRC5A, GPS1, GPX1, GRB2, GRHL3, GRN, GRSF1, GSK3A, GSK3B, GSPT1, GSS, GSTM1, GSTM3, GSTO1, GSTP1, GTF2H2C, GTF3C4, GULP1, GUSB, GXYLT1, H6PD, HABP2, HACL1, HACL2, HAGH, HAO1, HAT1, HCAR1, HCCS, HCFC1, HDHD3, HEATR5A, HECTD3, HEG1, HELZ2, HERC1, HEXA, HEXB, HFE, HGS, HIBADH, HIBCH, HINT1, HINT3, HJURP, HK1, HLA-DMA, HLA-DQB1, HLA-E, HLA-F, HMGCR, HMOX2, HNRNPA0, HNRNPD, HNRNPDL, HNRNPF, HNRNPH1, HNRNPH2, HNRNPK, HNRNPL, HNRNPM, HNRNPR, HNRNPU, HNRNPUL1, HNRNPUL2, HPCAL1, HPRT1, HPSE, HS2ST1, HSD17B10, HSD17B4, HSDL2, HSP90AA1, HSP90AB1, HSP90B1, HSPA1B, HSPA4, HSPA4L, HSPA8, HSPBP1, HSPD1, HSPG2, HSPH1, HTRA1, HUWE1, HYI, IARS2, IBA57, ICAM1, ICE1, ID1, IDH3A, IDH3B, IDH3G, IDI1, IDS, IFI30, IFNAR1, IFNGR1, IGF1R, IGF2R, IGFBP2, IGFBP4, IGFBPL1, IGSF3, IL13RA1, IL1RAP, IL27RA, IL6ST, ILF3, ILK, ILKAP, IMP3, IMPDH2, INCENP, INHBB, INPP4B, INPP5K, INSR, INTS3, INTS9, IPO11, IPO5, IPO7, IPO9, IQGAP1, IQGAP3, IRF2BP2, ISCA1, ISCU, ISYNA1, ITGA2, ITGA3, ITGA4, ITGA5, ITGA6, ITGAV, ITGB1, ITGB3, ITGB4, ITGB5, ITGB6, ITGB8, ITM2B, ITM2C, ITPR3, JADE2, JAG1, JAG2, JMJD4, KANSL2, KCNK6, KCTD5, KDELR2, KDM3B, KDM5B, KEAP1, KIAA0319L, KIAA1671, KIF18A, KIF20A, KIF4A, KIF5B, KIFC1, KIRREL1, KLC2, KLC3, KLF10, KLHL4, KLHL7, KLHL9, KLK5, KLK6, KMT2B, KPNA1, KPNA3, KPNB1, KPRP, KRAS, L1CAM, LAMA3, LAMA5, LAMB1, LAMB2, LAMB3, LAMC1, LAMC2, LAMP1, LAMP2, LAMTOR5, LANCL1, LARP1, LARP4B, LARS1, LAT2, LCN2, LCP1, LDHA, LDLR, LEMD2, LEPROT, LGALS1, LGALS3, LGALS3BP, LGALS8, LGMN, LIG3, LIMA1, LIMD1, LIMS1, LIN37, LIPG, LIPH, LLGL1, LMAN1, LMAN2, LMAN2L, LMBRD1, LMCD1, LMF2, LMLN, LMNA, LMNB2, LMO7, LNPK, LOC102724594, LONP1, LOXL2, LPCAT1, LPCAT2, LPP, LRBA, LRP1, LRP10, LRP4, LRP6, LRP8, LRPPRC, LRRC1, LRRC24, LRRC47, LRRC59, LRRC8A, LRRC8D, LRRFIP1, LRWD1, LSG1, LSM12, LSM4, LSS, LTA4H, LTBP1, LTBP3, LTBP4, LTBR, LUC7L2, LUC7L3, LY6E, LY75, LYAR, LYPLA2, M6PR, MACC1, MACF1, MACROD1, MACROH2A1, MAK16, MAN2A1, MAN2B1, MAN2B2, MANBA, MANF, MANSC1, MAP1B, MAP1S, MAP2K3, MAP2K4, MAP3K7, MAP7D1, MAPK1, MAPK14, MAPRE1, MARCHF5, MARS1, MAT2B, MATN2, MATR3, MAZ, MBD2, MBD3, MBNL2, MBTPS2, MCAM, MCAT, MCCC1, MCM10, MCM2, MCM3, MCM4, MCM5, MCM6, MCMBP, MCOLN3, MDC1, MDH2, MDK, MED13, MED20, MEGF6, MEGF8, MEGF9, MELTF, MEN1, MET, MFGE8, MGA, MGAT1, MGAT2, MGAT5, MGAT5B, MGRN1, MIA3, MIB1, MICA, MICB, MICU1, MIF, MINPP1, MIPEP, MIX23, MKI67, MLST8, MME, MMP14, MMP2, MMRN2, MMS19, MOGS, MON2, MORF4L1, MOXD1, MPRIP, MPST, MPZL1, MRC2, MRPL21, MRPL27, MRPL38, MRPL42, MRPL44, MRPL47, MRPL53, MRPS12, MRPS17, MRPS18A, MRPS18C, MRPS21, MRPS25, MRPS30, MRPS5, MRPS6, MRPS9, MRTO4, MSRB2, MSRB3, MST1R, MT-ND3, MT2A, MTAP, MTCH1, MTCH2, MTERF4, MTFMT, MTHFD1, MTNAP1, MTOR, MTX2, MTX3, MUC2, MVB12A, MVP, MYADM, MYBBP1A, MYH9, MYL6, MYL9, MYO10, MYO19, MYO1B, MYO1C, MYO6, MYOF, NAA38, NAA50, NACC1, NAGA, NAMPT, NAP1L4, NAPA, NAPRT, NARS1, NASP, NAT10, NAXE, NBN, NCAPD3, NCAPH, NCBP1, NCDN, NCEH1, NDST1, NDUFA11, NDUFAB1, NDUFB10, NDUFB11, NDUFB7, NDUFB9, NDUFS1, NDUFS6, NDUFV1, NDUFV2, NECTIN1, NECTIN2, NEK7, NEK9, NEMP1, NEO1, NEU1, NFASC, NFKB1, NFKB2, NFXL1, NGFR, NHLRC3, NIBAN1, NID1, NID2, NIPAL1, NIPBL, NIT1, NKRF, NMD3, NME2, NME6, NMRAL1, NOL3, NOL6, NOMO2, NOP58, NOP9, NOSIP, NOTCH1, NOTCH2, NOTCH3, NPC1, NPC2, NPEPPS, NPLOC4, NPTN, NR2F2, NR3C1, NRG1, NRP2, NSA2, NSD2, NSDHL, NSF, NSMCE2, NSRP1, NSUN2, NSUN5, NT5DC1, NT5E, NTN4, NUAK2, NUDT5, NUMA1, NUP133, NUP153, NUP155, NUP160, NUP210, NUP37, NUP50, NUP85, NUP88, NUP93, NUP98, NVL, NXF1, NXPE3, NXT1, OAS3, OAT, OCIAD1, ODR4, OGDH, OGFOD3, OGFR, OLA1, OLFML2A, OLFML3, OPA1, OS9, OSBPL2, OSMR, OTUB1, OTULIN, OXCT1, OXSR1, P2RX4, P2RX5, P3H1, P3H2, P3H3, P4HA2, PA2G4, PABPC1, PABPN1, PACC1, PAICS, PAK1IP1, PALLD, PALS2, PAM, PANX1, PAPOLG, PARK7, PARN, PARP1, PARP14, PATJ, PAXX, PBXIP1, PCBP1, PCBP2, PCK2, PCMT1, PCNA, PCSK6, PCYT2, PDCD11, PDCD6IP, PDCL3, PDF, PDGFC, PDHA1, PDIA3, PDIA5, PDLIM1, PDLIM2, PDLIM4, PDLIM5, PDLIM7, PDXK, PDZD8, PEG10, PELP1, PEMT, PEPD, PERP, PEX11B, PFAS, PFN1, PFN2, PGAM5, PGD, PGK1, PGLS, PGM1, PGP, PGRMC2, PHF19, PHF23, PHF5A, PHF6, PHGDH, PHIP, PHPT1, PIEZO1, PIGT, PIGX, PIK3R4, PIP4K2C, PITPNA, PITPNB, PITRM1, PKM, PKN1, PKP1, PKP2, PKP3, PKP4, PLA2G12A, PLAA, PLAT, PLAU, PLAUR, PLBD2, PLD3, PLEC, PLEK2, PLEKHA2, PLEKHA7, PLEKHG3, PLOD1, PLOD2, PLOD3, PLP2, PLPP1, PLPP2, PLPP3, PLRG1, PLS1, PLS3, PLSCR3, PLXNA1, PLXNA2, PLXNB1, PLXNB2, PLXND1, PML, PMPCA, PMPCB, PMVK, PNPLA6, PNPT1, POFUT1, POFUT2, POFUT4, POGLUT1, POGLUT2, POGLUT3, POGZ, POLA1, POLD1, POLD3, POLE, POLR1D, POLR1E, POLR1F, POLR1H, POLR2B, POLR2D, POLR2I, POLRMT, POM121, POMGNT1, POMGNT2, POMK, POMT1, PON2, POPDC1, POR, PPA1, PPA2, PPAT, PPIA, PPIB, PPIE, PPIF, PPIL4, PPM1B, PPM1G, PPOX, PPP1CA, PPP1CB, PPP1R14A, PPP1R18, PPP2CA, PPP2R1A, PPP2R5C, PPT1, PPT2, PRCP, PRDM10, PRDX1, PRDX3, PRDX4, PRDX6, PREB, PREP, PRIM2, PRKAG1, PRKAR1A, PRKCSH, PRKD2, PRKDC, PRKRA, PRMT3, PRNP, PROM2, PROS1, PRPF6, PRPF8, PRPS1, PRR9, PRRC2B, PRRC2C, PRSS23, PRXL2B, PSAP, PSAT1, PSMA1, PSMA6, PSMC1, PSMC2, PSMC3, PSMC4, PSMD1, PSMD11, PSMD13, PSMD14, PSMD2, PSMD3, PSMD5, PSMD6, PSMD9, PSMG2, PSPC1, PTBP1, PTDSS1, PTGES3, PTGFRN, PTGS1, PTGS2, PTK7, PTPN1, PTPN23, PTPN6, PTPRF, PTPRJ, PTPRK, PTTG1IP, PTX3, PURA, PXDN, PXN, PYCR1, PYCR2, PYGB, QPCT, QSOX1, QSOX2, QTRT1, QTRT2, RAB14, RAB18, RAB21, RAB24, RAB2B, RAB32, RAB34, RAB35, RAB42, RAB4A, RAB7A, RABGAP1, RABGAP1L, RABGEF1, RAC1, RACGAP1, RACK1, RAD18, RAD21, RAD50, RAE1, RAN, RANBP1, RANBP2, RANGAP1, RAP1B, RARS1, RAVER1, RAVER2, RBAK, RBM14, RBM25, RBM26, RBM47, RBM4B, RBM5, RBMX2, RBX1, RCC1, RCC2, RDH13, RECQL5, REEP5, RELA, REST, RFC1, RFC3, RFC5, RFX1, RFXAP, RGMB, RGN, RHBDF1, RHBDF2, RHOG, RHOT2, RIC8A, RIF1, RING1, RIOK2, RLF, RMND5A, RNASE4, RNASET2, RNF113A, RNF114, RNF121, RNF126, RNF167, RNF181, RNF34, RNF7, RNH1, RNPEP, RO60, ROBO1, ROMO1, ROR1, ROR2, RP9, RPA1, RPL10, RPL10A, RPL11, RPL12, RPL13A, RPL14, RPL17, RPL18A, RPL23, RPL27A, RPL3, RPL30, RPL32, RPL36AL, RPL37A, RPL4, RPL5, RPL7A, RPL9, RPN1, RPS11, RPS12, RPS15A, RPS17, RPS2, RPS20, RPS21, RPS27A, RPS27L, RPS3A, RPS4X, RPS5, RPS6, RPS6KA1, RPS6KA3, RPSA, RRBP1, RREB1, RRM2, RRP1, RRP12, RRP1B, RRP7A, RRP9, RSL1D1, RSPRY1, RTF2, RTKN, RTN3, RTN4R, RUVBL1, RUVBL2, S100A14, S100A7A, SAFB, SAFB2, SAMHD1, SAMM50, SAP18, SAP30, SAR1A, SARS1, SART1, SCAF11, SCAF4, SCARB2, SCRN1, SCYL1, SDCBP, SDF2L1, SDHB, SEC13, SEC16A, SEC23A, SEC23B, SEC23IP, SEC24B, SEC31A, SEC62, SEL1L, SELENOF, SEMA3C, SEMA3F, SEMA4B, SEMA4C, SEMA7A, SEPTIN10, SEPTIN7, SEPTIN9, SERINC1, SETD2, SEZ6L2, SF1, SF3A2, SF3A3, SF3B1, SF3B3, SF3B6, SFMBT1, SFRP1, SGCB, SGCE, SGO2, SGPP1, SGSH, SGTA, SH2D4A, SH2D5, SH3BP4, SH3GLB2, SH3PXD2B, SHCBP1, SHISA4, SHPRH, SIAE, SIDT2, SIGIRR, SIN3A, SIN3B, SINHCAF, SIRPB1, SKIC8, SLAIN2, SLC11A2, SLC12A4, SLC12A7, SLC22A3, SLC25A1, SLC25A10, SLC25A20, SLC25A22, SLC25A24, SLC25A5, SLC25A6, SLC26A2, SLC2A13, SLC30A1, SLC30A7, SLC33A1, SLC35F6, SLC37A1, SLC38A2, SLC44A1, SLC44A2, SLC4A1AP, SLC52A3, SLC5A3, SLC6A17, SLCO2A1, SLFN14, SLIRP, SMAD3, SMARCA1, SMARCA5, SMC2, SMOC1, SMPD4, SMS, SMU1, SMURF2, SNAP23, SNAPC4, SND1, SNRNP200, SNRNP40, SNRPC, SNRPD2, SNRPF, SNTB2, SNU13, SNUPN, SNX27, SNX6, SNX8, SOAT1, SON, SORL1, SORT1, SP1, SPAG1, SPAG5, SPARC, SPART, SPATS2L, SPCS2, SPINT1, SPINT2, SPOCK1, SPPL2B, SPTAN1, SPTBN1, SPTLC1, SPTLC2, SQOR, SQSTM1, SRBD1, SREK1IP1, SRGN, SRI, SRP19, SRP72, SRPK1, SRPRB, SRPX2, SRRT, SRSF3, SRSF6, SRSF7, SSB, SSRP1, ST14, ST7, STAG2, STAMBP, STARD10, STARD13, STAT3, STAT6, STAU1, STC1, STC2, STIM1, STIM2, STIP1, STK10, STK11IP, STK26, STK38, STRBP, STRN, STT3A, STX18, STX5, SUCLG1, SUGT1, SULF2, SUMF1, SUN1, SUPT4H1, SUPT5H, SUPT6H, SUPV3L1, SUSD2, SYNE2, SYNGR2, SYNGR3, SYNRG, SYPL1, TACC1, TACC3, TACSTD2, TAF10, TAF15, TAF5L, TAF9, TAGLN2, TAPBP, TAPBPL, TARDBP, TARS1, TASOR, TASOR2, TATDN1, TAX1BP1, TBC1D23, TBCB, TBCD, TBCE, TCEA1, TCP1, TCTN3, TELO2, TENM3, TES, TEX2, TFAP2A, TFCP2, TFPI, TFPI2, TFRC, TGFA, TGFB1I1, TGFBI, TGM2, TGM3, THBD, THBS1, THG1L, THOC2, THOC3, THOP1, THSD4, THSD7A, THY1, TIAL1, TIMCC, TIMM13, TIMM22, TIMM44, TIMM50, TIMP2, TIMP3, TINAGL1, TK1, TKT, TLN1, TLR3, TM2D1, TM9SF2, TM9SF3, TM9SF4, TMED1, TMED4, TMED5, TMED7, TMED9, TMEM106B, TMEM126A, TMEM127, TMEM209, TMEM214, TMEM248, TMEM259, TMEM260, TMEM87A, TMEM87B, TMF1, TMOD3, TMPO, TMTC3, TNC, TNFAIP3, TNFRSF10A, TNFRSF10B, TNFRSF10D, TNFRSF11A, TNFRSF11B, TNFRSF14, TNFRSF1A, TNPO1, TNS3, TOMM34, TOMM40, TOMM70, TOP1, TOP2A, TOR1AIP1, TOR4A, TOX4, TP53, TP53BP1, TPI1, TPST1, TPST2, TPT1, TRAF2, TRAP1, TREX1, TRIAP1, TRIM16, TRIM24, TRIM25, TRIM26, TRIM28, TRIM29, TRIM33, TRIM47, TRIO, TRIP13, TRIP6, TRMT10C, TRMT1L, TRMT6, TSKU, TSPAN1, TSPAN10, TSPAN13, TSPAN14, TSPAN15, TSPAN3, TSPAN4, TST, TTC1, TTC13, TTC27, TTK, TTLL12, TTPAL, TUBA1A, TUBA1B, TUBB, TWF2, TWSG1, TXN2, TXNDC12, TXNDC16, TXNDC17, TXNDC5, TXNDC9, TXNL1, TXNRD2, U2SURP, UACA, UBA1, UBA2, UBE2G2, UBE2L3, UBE2M, UBE2N, UBE2T, UBE2V1, UBE2Z, UBE3A, UBR5, UBXN8, UCHL1, UCHL3, UFC1, UGGT1, UGP2, UHRF1, ULBP3, UNC45A, UNC5C, UPK1B, UQCRC1, UQCRC2, UQCRH, URB1, UROD, USP11, USP15, USP16, USP24, USP5, USP7, USP9X, UTP20, VAC14, VARS1, VASP, VAT1, VBP1, VCL, VCP, VDAC1, VDAC2, VDAC3, VEGFC, VEZF1, VEZT, VKORC1L1, VLDLR, VPS16, VPS28, VPS29, VPS35, VTA1, VWDE, WAPL, WARS1, WASF2, WDFY1, WDFY3, WDHD1, WDR12, WDR26, WDR43, WDR44, WDR5, WDR77, WDR82, WDR83, WFDC2, WFS1, WIZ, WLS, WNT5A, WNT5B, WNT7A, WRN, XPC, XPO1, XPO7, XPOT, XRCC4, XRN2, XXYLT1, YTHDF2, YWHAE, YWHAH, YWHAQ, YWHAZ, ZBTB1, ZBTB10, ZBTB38, ZBTB4, ZBTB45, ZBTB7B, ZC3H11A, ZC3H13, ZC3H14, ZC3H4, ZC3H7B, ZC3HAV1, ZDHHC6, ZFAND3, ZFAND6, ZFHX3, ZFP36L1, ZFP64, ZFP91, ZFPL1, ZFR, ZFY, ZFYVE16, ZGPAT, ZHX3, ZMAT2, ZMAT3, ZMAT5, ZMYM1, ZMYM2, ZMYM3, ZMYND8, ZNF114, ZNF146, ZNF185, ZNF195, ZNF217, ZNF22, ZNF280C, ZNF280D, ZNF281, ZNF326, ZNF385A, ZNF428, ZNF460, ZNF462, ZNF592, ZNF598, ZNF609, ZNF622, ZNF644, ZNF646, ZNF668, ZNF687, ZNF778, ZNF787, ZNF8, ZNF800, ZNF804A, ZNF829, ZPR1, ZRANB2, ZYX

Column: 12967_2024_5068_MOESM3_ESM.xlsx-PANC_1vsHPDE6c-Unnamed_7
Genes (1180): AAMP, AARS1, ABAT, ABCE1, ABCF1, ABHD12, ACAA2, ACAD9, ACADVL, ACAT2, ACO1, ACOT7, ACOT9, ACSL3, ACTB, ACTL6A, ACTN1, ACTR10, ACTR2, ADAM15, ADAM9, ADAR, ADD1, ADGRE5, ADGRL2, ADK, ADNP2, ADO, ADPGK, ADRM1, ADSS2, AFF4, AGO2, AGPAT5, AGR2, AGRN, AHCYL1, AHDC1, AIMP1, AIMP2, AK2, AKAP11, AKR1A1, AKR1B1, AKT2, ALDH1B1, ALDOA, AMFR, ANKRD28, ANP32B, ANPEP, ANXA1, ANXA11, ANXA7, AP1G1, AP2A2, AP2M1, AP3M1, APLP2, APP, APPL1, ARAF, ARCN1, ARF6, ARFGEF2, ARHGEF12, ARHGEF2, ARHGEF7, ARID4B, ARMC8, ARPC1B, ASAP2, ASCC3, ATAD2, ATG4B, ATG9A, ATIC, ATP13A3, ATP1B1, ATP2A2, ATP2B4, ATP5PD, ATP6V0A1, ATP6V1A, ATP9B, ATXN10, AURKB, B3GNT3, B4GALT7, BAG2, BANF1, BAZ1A, BAZ1B, BCR, BDH1, BIRC5, BOLA2, BOP1, BPTF, BRAT1, BRD8, BRK1, BUB1B, BUB3, C12orf57, C17orf75, C1R, C8orf82, CAB39, CACNA2D1, CAD, CALR, CAMSAP1, CAND1, CAP1, CAPN1, CAPN2, CAPZA1, CAPZA2, CAPZB, CASK, CAST, CAT, CAV1, CBL, CBLL1, CBR1, CBX3, CCDC22, CCN2, CCPG1, CCT2, CCT3, CCT4, CCT5, CCT7, CD14, CD276, CD320, CD40, CD55, CD59, CD70, CDA, CDC42BPB, CDC50A, CDC5L, CDCA7L, CDK9, CDKN2A, CDS1, CELF1, CELSR1, CENPB, CENPF, CENPV, CFL1, CFL2, CHAF1A, CHCHD7, CHERP, CHLSN, CHORDC1, CHST14, CIAO1, CIAPIN1, CIP2A, CKAP5, CLIC1, CLIC4, CLIP1, CLPX, CLSTN1, CLTC, CMC1, CNBP, CNN2, CNN3, CNOT7, CNP, CNPY2, CNTNAP1, CNTNAP3, COA4, COA6, COA7, COL11A1, COL1A1, COL2A1, COL3A1, COL4A1, COL4A2, COL5A1, COL5A2, COL6A1, COL6A2, COPA, COPB1, COPB2, COPE, COPG1, COPS6, COQ7, CORO1C, COX11, COX17, CPNE2, CPNE8, CPSF4, CPSF6, CPT1A, CPZ, CRIP1, CRKL, CS, CSDE1, CSE1L, CSK, CSNK1A1, CSNK2B, CSRP1, CSRP2, CST6, CSTB, CSTF1, CTBS, CTCF, CTNNB1, CTNND1, CTPS1, CTPS2, CTSB, CTSC, CTSD, CTSL, CTSV, CTTN, CWC27, CXADR, CXXC1, CYB5R1, CYC1, CYFIP1, CZIB, DAG1, DAGLB, DAP3, DAPP1, DARS1, DCPH1, DCTN1, DCXR, DDB1, DDX1, DDX17, DDX21, DDX24, DDX3X, DDX5, DECR2, DENND4C, DFFA, DGCR8, DGKA, DHCR24, DHRS7B, DHX15, DHX16, DHX29, DHX38, DHX57, DHX9, DIAPH3, DIPK2A, DIS3L2, DISP2, DLAT, DLD, DLGAP4, DNAAF5, DNAJA3, DNAJB1, DNAJC13, DNAJC16, DNAJC3, DNAJC7, DNM2, DNTTIP1, DOCK7, DPF2, DPP4, DPP7, DPY19L1, DPYSL2, DPYSL3, DRG1, DSCC1, DSP, DSTN, DTNB, DTYMK, DUT, DYNC1H1, EAPP, ECI2, ECM1, EEF1A1, EEF1A2, EEF2, EFEMP1, EFNB2, EGFR, EGLN1, EHBP1, EIF2A, EIF2S3, EIF3A, EIF3B, EIF3C, EIF3D, EIF3K, EIF3M, EIF4E, EIF4G1, EIF6, ELAC2, ELOC, ELOF1, EMB, EML4, EMP3, ENO1, ENO2, ENPP1, ENTPD6, EOGT, EPB41L2, EPCAM, EPHA1, EPHA2, EPHB4, EPHX1, EPM2AIP1, EPPK1, EPRS1, EPS8L2, ERAP1, ERBB2, ERC1, ERH, ERLEC1, ERLIN1, ERLIN2, ERRFI1, ESAM, ESD, ESYT2, ETF1, ETFB, EWSR1, EXPH5, EXTL3, F11R, F3, FABP5, FAF2, FAM120A, FAM20B, FAM3A, FAM76A, FAM76B, FAM91A1, FANCD2, FARSB, FASN, FASTKD4, FBL, FBLN1, FBN1, FBXL15, FDFT1, FDX1, FGFR1, FHL1, FHL2, FKBP10, FKBP11, FKBP1A, FKBP5, FKBP8, FKBP9, FLAD1, FLII, FLNA, FLNB, FLNC, FLYWCH2, FN1, FNDC3A, FNDC3B, FNIP1, FOXK1, FRMD8, FSCN1, FSTL1, FTO, FUBP3, FUS, FUT8, FXR1, FXR2, FZD2, GALK1, GALNT2, GALNT3, GALNT4, GALNT7, GAMT, GAPDH, GAPVD1, GAR1, GARS1, GART, GBF1, GCLM, GCN1, GDE1, GEMIN5, GFM1, GFPT1, GLB1, GLG1, GLO1, GLOD4, GLRX, GLS, GM2A, GNA11, GNAI2, GNAS, GNB2, GNL3L, GNPDA1, GNPNAT1, GNS, GOLGB1, GOT2, GPC1, GPD2, GPRC5A, GSK3A, GSPT1, GSS, GSTM3, GSTO1, GSTP1, GTF3C4, GUSB, HAGH, HAT1, HCCS, HCFC1, HEATR5A, HEG1, HELZ2, HERC1, HFE, HIBADH, HJURP, HLA-E, HLA-F, HMOX2, HNRNPF, HNRNPH1, HNRNPL, HNRNPR, HNRNPU, HNRNPUL2, HPCAL1, HPRT1, HS2ST1, HSD17B10, HSP90AA1, HSP90AB1, HSPA1B, HSPA4, HSPA4L, HSPD1, HSPG2, HSPH1, HUWE1, HYI, IARS2, IBA57, ICE1, IDH3A, IDI1, IDS, IFNGR1, IGF2R, IGFBP2, IGFBP4, IGSF3, IL13RA1, IL6ST, ILK, ILKAP, IMPDH2, INPP4B, INPP5K, IPO11, IPO5, IPO7, IPO9, IQGAP1, IRF2BP2, ISCU, ITGA6, ITGB1, ITGB4, ITGB5, ITM2B, ITPR3, KCTD5, KEAP1, KIF5B, KLC2, KLHL7, KMT2B, KPNA1, KRAS, L1CAM, LAMA3, LAMA5, LAMB1, LAMB3, LANCL1, LARP1, LARP4B, LARS1, LAT2, LCN2, LCP1, LDHA, LEMD2, LEPROT, LGALS1, LGALS3BP, LGMN, LIG3, LIMS1, LIPG, LMCD1, LMNA, LMO7, LOC102724594, LONP1, LOXL2, LPCAT1, LPP, LRBA, LRP1, LRPPRC, LRRC1, LRRC47, LRRC8A, LRRFIP1, LSM12, LSM4, LSS, LTA4H, LTBR, LUC7L2, LYAR, LYPLA2, MACC1, MACF1, MACROD1, MAK16, MAP1B, MAP1S, MAP2K3, MAP3K7, MAP7D1, MAPK14, MAPRE1, MARCHF5, MARS1, MAT2B, MATN2, MATR3, MBD3, MBNL2, MBTPS2, MCAT, MCCC1, MCM2, MCM3, MCM4, MCM5, MCM6, MDH2, MDK, MED13, MED20, MELTF, MET, MFGE8, MGA, MGRN1, MICB, MIF, MIPEP, MKI67, MME, MMP2, MOGS, MON2, MORF4L1, MPRIP, MPST, MRC2, MRPL21, MRPL27, MRPL42, MRPS12, MRPS21, MRPS25, MRPS30, MRPS5, MRPS6, MRPS9, MRTO4, MST1R, MT-ND3, MTAP, MTCH2, MTERF4, MTFMT, MTX2, MTX3, MVB12A, MYH9, MYL6, MYL9, MYO10, MYO19, MYO1B, MYO1C, MYO6, MYOF, NAA38, NACC1, NAGA, NAMPT, NAPA, NARS1, NASP, NAXE, NCBP1, NCEH1, NDST1, NDUFAB1, NDUFB10, NDUFB11, NDUFB9, NDUFS1, NECTIN1, NECTIN2, NEK9, NEO1, NFASC, NFKB2, NFXL1, NID2, NKRF, NMD3, NME2, NME6, NOL3, NOL6, NOMO2, NOP58, NOTCH2, NOTCH3, NPLOC4, NR2F2, NR3C1, NSA2, NSD2, NSDHL, NSF, NT5DC1, NTN4, NUMA1, NUP153, NUP160, NUP37, NUP85, NUP93, NUP98, NXT1, OCIAD1, ODR4, OGDH, OGFR, OLA1, OLFML3, OSBPL2, OTUB1, OTULIN, OXSR1, P3H1, PA2G4, PACC1, PAICS, PAK1IP1, PARK7, PARN, PARP1, PARP14, PCBP1, PCBP2, PCMT1, PCNA, PCYT2, PDCD6IP, PDCL3, PDF, PDHA1, PDLIM1, PDLIM2, PDLIM4, PDLIM5, PDXK, PELP1, PEPD, PERP, PEX11B, PFN1, PFN2, PGD, PGK1, PGLS, PGM1, PGP, PHF23, PHF5A, PHF6, PIGT, PIK3R4, PITPNA, PITPNB, PKM, PKP2, PKP3, PLAA, PLAT, PLAU, PLAUR, PLEC, PLEK2, PLEKHA7, PLOD1, PLOD2, PLPP3, PLS1, PLS3, PLSCR3, PLXNB2, PLXND1, PML, PMPCA, PMPCB, PMVK, POFUT2, POLD1, POLD3, POLE, POLR1F, POLR2B, POLRMT, POM121, POMK, POMT1, PON2, POR, PPA1, PPA2, PPAT, PPIA, PPIB, PPIE, PPIF, PPIL4, PPM1B, PPM1G, PPP1CA, PPP1CB, PPP1R14A, PPP2CA, PPP2R5C, PRDX1, PRIM2, PRKAG1, PRKAR1A, PRKD2, PRKDC, PRKRA, PRMT3, PROS1, PRPF6, PRPF8, PRRC2B, PRRC2C, PRSS23, PSAP, PSMA1, PSMA6, PSMC2, PSMC4, PSMD1, PSMD11, PSMD13, PSMD2, PSMD3, PSMD5, PSMD9, PSMG2, PTBP1, PTDSS1, PTGES3, PTGFRN, PTGS2, PTPN1, PTPN23, PTPRJ, PXDN, PXN, PYCR2, PYGB, QSOX1, QTRT1, QTRT2, RAB14, RAB18, RAB21, RAB2B, RAB34, RABGAP1, RABGEF1, RACGAP1, RACK1, RAD50, RANBP1, RANBP2, RANGAP1, RAP1B, RARS1, RAVER1, RAVER2, RBM26, RBM47, RBX1, RCC1, RDH13, RECQL5, RELA, RFX1, RFXAP, RHOG, RIC8A, RIF1, RING1, RNF113A, RNF114, RNF121, RNH1, RNPEP, ROBO1, ROR2, RP9, RPA1, RPL10, RPL12, RPL13A, RPL14, RPL17, RPL18A, RPL23, RPL27A, RPL3, RPL30, RPL32, RPL37A, RPL4, RPL5, RPL7A, RPL9, RPN1, RPS11, RPS12, RPS15A, RPS17, RPS20, RPS21, RPS27A, RPS27L, RPS3A, RPS4X, RPS5, RPS6, RPS6KA1, RPS6KA3, RPSA, RRBP1, RRP1B, RTF2, RTKN, RTN3, RUVBL1, RUVBL2, S100A14, SAFB2, SAMHD1, SAMM50, SAR1A, SARS1, SART1, SCAF11, SCRN1, SCYL1, SDHB, SEC13, SEC16A, SEC23A, SEC23B, SEC23IP, SEC24B, SEC31A, SEMA3C, SEMA4B, SEMA7A, SEPTIN10, SEPTIN7, SEPTIN9, SERINC1, SF3B3, SF3B6, SGO2, SGSH, SGTA, SH2D4A, SH3BP4, SHCBP1, SIN3A, SINHCAF, SKIC8, SLAIN2, SLC12A4, SLC22A3, SLC25A1, SLC25A10, SLC25A22, SLC25A5, SLC25A6, SLC26A2, SLC30A1, SLC30A7, SLC38A2, SLC44A1, SLC4A1AP, SLC5A3, SLCO2A1, SMAD3, SMARCA1, SMARCA5, SMC2, SMPD4, SMS, SMU1, SNAP23, SNRPF, SNTB2, SNX6, SOAT1, SON, SORL1, SPAG5, SPARC, SPART, SPATS2L, SPINT1, SPTBN1, SQOR, SQSTM1, SRBD1, SRI, SRP19, SRP72, SRPK1, SRPRB, SRRT, SRSF6, SSB, SSRP1, ST14, ST7, STAG2, STAMBP, STAT3, STAT6, STAU1, STIP1, STK26, STK38, STRBP, STX5, SUCLG1, SUGT1, SULF2, SUMF1, SUN1, SUPT4H1, SUPT5H, SUPV3L1, SYNGR2, SYPL1, TACC3, TACSTD2, TAF15, TAF9, TAGLN2, TARDBP, TARS1, TASOR, TASOR2, TATDN1, TBC1D23, TBCB, TBCE, TCEA1, TCTN3, TELO2, TENM3, TES, TFAP2A, TGFA, TGFBI, THG1L, THOC2, THOC3, THOP1, THY1, TIAL1, TIMCC, TIMM13, TIMM50, TIMP3, TK1, TKT, TLN1, TLR3, TM9SF3, TM9SF4, TMEM106B, TMEM209, TMEM259, TMEM87B, TMOD3, TMPO, TNFRSF10B, TNPO1, TNS3, TOMM34, TOMM40, TOMM70, TOX4, TP53BP1, TPI1, TPT1, TRAF2, TRAP1, TRIAP1, TRIM25, TRIM26, TRIM47, TRIP13, TRIP6, TRMT10C, TRMT1L, TSPAN1, TSPAN4, TST, TTC1, TTK, TTLL12, TTPAL, TUBB, TWF2, TWSG1, TXN2, TXNDC17, TXNDC5, UACA, UBA2, UBE2G2, UBE2M, UBE2N, UBE2T, UBE2V1, UBE2Z, UCHL1, UCHL3, UFC1, UNC45A, UPK1B, UQCRC1, UQCRC2, USP16, USP24, USP7, USP9X, VAC14, VARS1, VASP, VAT1, VBP1, VCL, VCP, VEZF1, VEZT, VPS28, VTA1, WAPL, WARS1, WASF2, WDFY1, WDHD1, WDR43, WDR5, WDR77, WDR82, WDR83, WFDC2, WFS1, XPC, XPO1, XPO7, XPOT, XRCC4, XRN2, YWHAE, YWHAH, YWHAQ, YWHAZ, ZC3H13, ZC3H14, ZC3H4, ZC3HAV1, ZDHHC6, ZFPL1, ZFYVE16, ZGPAT, ZMAT2, ZMYM1, ZMYM2, ZNF114, ZNF185, ZNF217, ZNF280D, ZNF326, ZNF428, ZNF592, ZNF598, ZNF609, ZNF646, ZNF800, ZRANB2, ZYX
